Paper: PMC9711526
Source: Rummagene, which extracts columns of genes from supplementary tables. Genes are given as human symbols even where the study used another organism, and not in the table's order.

Column: elife-81431-fig4-data4.xlsx-Ligand-Receptor_pairs-Ligand
Caption: expression in 4-week SCN than in 14-week SCN, its two receptors showed the opposite (**Figure 4—source data 4**)  Glial ligands of neuronal receptors (Wangzhou et al., 2021), which we quantified in the sciatic nerve (SCN) proteome
Genes (16): B2M, BMP1, CADM1, CADM4, CALR, HSP90B1, IL16, LAMA5, LAMC1, LRPAP1, LSAMP, NCAM2, NID1, PSAP, QDPR, SLIT2

Column: elife-81431-fig4-data4.xlsx-Ligand-Receptor_pairs-Receptor
Genes (17): BCAM, COL1A2, DYSF, EPB41L3, GPC1, ITGA3, ITGA6, ITGA7, KCNJ10, L1CAM, LDLR, LRP1, NTNG1, PRNP, PTPN13, TFRC, THY1

Column: elife-81431-fig4-data3.xlsx-Ligand-Receptor_Pairs-Ligand
Caption: SCN proteome, and, more interestingly, about one-third of ligand-receptor pairs showed strong age dependency (**Figure 4—source data 3**)  Neuronal ligands of glial receptors (Wangzhou et al., 2021), which we quantified in the sciatic nerve (SCN) proteome
Genes (16): ADAM23, CADM4, CALR, CNTN2, COL1A2, HSP90B1, JAM3, L1CAM, LAMC1, LRPAP1, LSAMP, NID1, PSAP, QDPR, SPP1, THY1

Column: elife-81431-fig4-data3.xlsx-Ligand-Receptor_Pairs-Receptor
Genes (14): CNTN1, DYSF, ERBB2, F11R, ITGA6, ITGA7, ITGAV, ITGB3, ITGB4, LDLR, LRP1, NTNG1, PTPN13, TJP1
